Source: Rummagene, which extracts columns of genes from supplementary tables. Genes are given as human symbols even where the study used another organism, and not in the table's order.

Genes (1587): ADAMDEC1, ASXL1, CCL25, CCN6, MYLK4, KRT73, ECE2, AGMAT, CCNE2, SLCO2A1, CCSER2, CTLA4, SF3B2, ALOX15B, ATP10A, SLC22A12, RNF130, MUC5AC, KRT6B, LIMK2, TRIM29, NAAA, SNTB2, CASZ1, CLDN6, SH3D19, NCS1, EXOSC3, ASCL3, RBM48, PLA2G2D, BICD1, PRKCSH, TPM4, JPH3, PIGR, BPIFA1, TMEM92, RIPOR1, ITGA4, SNTB1, TNFAIP2, KCNA5, CD1A, CNP, KRT9, PSRC1, CFAP126, CCL11, NEIL3, PKP3, KCNAB1, LGR6, BTBD9, SLC36A1, SYNPR, ZNF398, ELL2, RARB, RHOH, MCM2, CD1B, FLT1, OCA2, CALHM1, PLEKHS1, ANP32D, C6orf52, SCRIB, LRIG1, RGS1, LOXL2, WDR55, CHMP4C, MMACHC, KCNMB1, GEN1, RAB28, GARIN2, WIPF3, UTS2R, FGD1, SLC25A33, PRKCQ, UBE2T, SCGB1D2, CDC6, OIP5, ADCY5, SEMA3G, APBA2, LRRC15, NEDD9, PRKX, ICA1L, KCP, FXYD3, TMEM229B, BRD10, KAZALD1, SYT15, CLMN, PLXNB2, MBOAT2, PRSS8, SPDL1, SHANK3, CCNP, PRR11, CRACR2B, OR5I1, NRG2, MCM10, TMEM174, ABCC11, TMPRSS3, ARSG, KRTAP4-2, ASB4, CITED4, PMS1, USP18, CDC20B, RET, MYO10, SMPDL3B, KIF1A, ARHGEF39, QKI, LRRC32, KLRG2, ARL4C, DTL, C1orf116, SMC2, GPR12, NGEF, CEACAM19, ATP5MC2, LAMP3, ZNF287, GAD2, MCF2L, RUSF1, RNF207, SS18, SORT1, PCDH19, CYP26A1, RALA, CHGA, ZNF333, SOS2, ITGB3, SOX7, SLC17A9, RARA, THEM6, LRRC8B, FGA, HMGB3, RAB26, CXCL17, ADPRH, SFT2D3, ORAI2, MICALL2, TMEM253, FBXW9, TAL2, ANKRD65, PEA15, GRK2, PROP1, KCNK9, S100A2, JMJD4, LY9, ATP2B2, GLIS1, PAX8, SLC30A2, RHBDL3, SYNM, ASF1B, RPS6KA6, KRT23, MPZ, BCAP29, UHRF1, THRSP, KIAA0040, TKTL1, ODF1, KLC3, TMT1B, CEP55, IGF2BP3, LAMB4, CSPG5, KIFC1, WWTR1, CA8, CNST, CYYR1, PCDH7, ATF3, KLK7, ETV1, FMNL3, ZNF704, OVOL1, UQCC3, SLC17A1, NPB, TMEM79, VTCN1, KRTAP8-1, SMC4, NEURL1B, OBI1, TAS1R2, IL1RAP, EIF4E, STXBP6, TTK, EME1, CDKN2A, MKS1, SRGAP3, PRRC2B, PGM2L1, MAPK8, CMTM7, SOX11, RSPH14, PBK, UCP2, SPMIP3, FILIP1, PPP1R17, SOX17, ACSF3, H2AC8, PAX1, FANCD2, MTFR2, SV2C, CENPU, LYRM2, CCDC88A, RAB7A, C8B, WDR74, CYB561, H2BC12L, JAG2, CASQ2, PANX1, SC5D, PLCB4, SYT2, CAPN13, GUCY1B1, POTEM, UBE2G2, VPS53, CDCA2, SYT13, SPON1, PRSS2, GHRHR, NOX4, PITPNM2, CCNB1, LYPD6B, GTSF1L, SYTL2, PPP1R14D, ITPKC, GPA33, GJB1, TUBB4A, GRIN2C, AMBN, POC1A, BTNL2, CAMK2G, BACH1, SMG6, SYT11, PHLDA1, AK8, HDGFL1, BCL2L11, EPS15L1, BMX, MROH1, HSF2BP, NPC1L1, SLAMF6, GKN2, ACTN2, BRPF3, CELF1, FRMD5, NCR1, SYNGR4, NCAPD2, LCE1E, CC2D2B, GREB1L, SOX21, TIMELESS, PAK3, HELLS, ESCO2, PREX2, TTC22, KIAA1549L, KIF14, PLCD3, SPRR4, LARP6, CCDC70, USP43, PLK4, RABEP2, VDAC3, NUCKS1, ACACB, ZNF664, ENPP3, LRFN4, NEK6, MBD3, GABRP, TP53INP1, STAB2, HRG, ADGRF3, SRPK1, ZNF551, OR2S2, CCHCR1, CCNA2, PRKCH, ZIC1, MEOX1, TMED5, AFAP1L2, PSG4, REST, NEURL3, ALG14, CAPN9, LRP8, CLPB, SERPINA9, XK, ESRP1, SKAP1, CCDC34, STON2, FOXM1, TLCD1, POM121L12, HEY2, MRTFB, MGAT5B, CROCC, PZP, TIPE1, E2F2, BSPRY, TCEANC2, CNBD2, WSCD2, WFDC1, KIR2DL2, GLYAT, JUN, AKAP19, NCAPH, MECOM, PTPRT, SRD5A1, SRC, SOX10, CX3CL1, OR51B4, SERINC2, ARK2C, LAD1, NXPE4, KRT4, MYCN, TNFAIP6, GLDN, IQSEC2, PTK6, SRRM4, MMP11, CCND1, SLC5A7, AIF1, S100A1, C20orf204, OR5V1, MAP7D2, SYNGAP1, ZC3H10, SYNDIG1, GRAMD2A, SPC25, KIR2DS1, ATP4A, PROSER3, IL33R, CBS, TSSK3, TSPAN1, ABHD1, XTBD1, CYP19A1, BLTP3A, SLC33A2, PTK2, UGT8, MAP7, RGCC, ALB, ERCC6L, FAM117B, NMT1, FZD5, LYPD1, LRRC25, BMP15, EHHADH, F11R, GPM6B, CDK1, EFR3B, RIMKLA, ARRDC1, MCAM, HOXB7, GALNT6, HOXB8, KNL1, AKAP6, CXCR4, RASGRF1, ACOT8, RALYL, SSX1, CBARP, FOXQ1, C5orf58, TYMS, ADRA2C, PSG1, HGH1, SEC22C, VWA1, WNT10B, NMUR2, ANP32E, HNF4A, DLGAP2, PPP2R2B, HFE, SHISA9, CRABP2, ZNF93, KCNB2, CYP4F2, RBM45, OR1A1, POU3F1, TMC6, ZBTB42, CYP2C9, TERB1, NTF3, NLGN2, RECQL4, MUC1, PTX3, MDGA1, TCP11L2, ARHGEF11, SPPL3, ASB16, TES, CDH6, SLC52A2, B3GNT3, LY6K, KIF15, EIF5B, ADGRF5, MUC20, OVOL2, DDIAS, OR1C1, ZWINT, MELK, TMTC1, EZH2, MS4A1, SERPINB5, VWF, GATAD1, SLC6A12, MACC1, ZNF709, GJB3, YEATS2, SAMD15, VHL, ATAD3B, ATP13A5, NSD2, CIITA, RASGEF1A, ZNF614, EXO1, PEX6, CAPS, SALL4, SCGB2A1, MPV17L, PCNX2, NECTIN4, ONECUT2, C1GALT1C1L, BLACAT1, DIPK1B, DERL3, COMP, APH1A, ZFP92, DCAF12L1, EYA2, SPTBN1, FBXL18, CARD14, DCDC2, ALG13, CKS2, KRT82, SLC23A3, MSX1, C1orf105, EME2, CCR4, SCD, SLC7A5, FOXA2, RNF145, ATP23, SHCBP1, ERFE, SLC29A2, KRT75, CLK3, PI3, OR51E1, PLAG1, TICRR, ZHX1-C8orf76, TPD52L3, DIRAS2, TANC1, CLDN19, KLF7, ZNF165, MUC13, CARMIL1, VWA3A, ABHD17C, RAP1GAP, HTR3A, HOXD1, GPR161, FYCO1, DHRS13, GRB10, MREG, PPIH, FABP6, GLT1D1, KRTAP13-1, GRPR, IL9R, A1CF, NENF, ACSM5, NOVA2, FRRS1L, PDE9A, DUSP10, TACC1, SLC5A1, HMGA2, MPZL2, PTTG1, BAIAP2L1, THSD7A, NAA11, ASGR2, OSBPL1A, PRB4, DYRK2, MUC12, THSD4, NR2F6, DNASE1L3, KLK4, PML, CDC25A, CATSPERZ, ABCB5, SLC16A10, PSG5, CLDN4, LOC100129098, ESM1, COL5A3, SMAGP, GPSM2, CFAP91, DEFB118, SLC17A4, TAF2, FIZ1, PLCL2, SPATA18, ASPM, VSIG10, SKA3, MARVELD3, PPFIA1, CCNA1, INHBB, BLM, TSPAN12, AVL9, L1CAM, LPAR3, DAND5, CD9, DNAH11, LUZP2, MON1A, CDS1, TUBA4A, PALM3, ACSBG2, MCM4, BIRC5, TFAP2A, AFF2, HDAC5, ARK2N, RUNX3, CD24, CPM, EFCAB5, CCL28, CAMK2A, SLC4A8, TMPRSS2, BMP6, GSDMC, USP49, DOCK7, SLC26A8, KIF20A, GPR39, GTSE1, TMCO5A, HNF1B, ABHD11, CYP2A7, EGFR, TTC39C, CCDC13, TACC3, ITGB8, PFKFB1, PCLAF, GAS2L3, ZNF843, CBX2, LBP, ANKRD22, CHN2, HEYL, F12, DNAJC16, RAD54L, TBC1D7, PAPOLG, ATP6V1H, MUC4, CENPN, EVA1A, TRPM6, KCNQ3, LILRA4, MAP3K19, SERPINI2, OR1G1, GNAO1, TMEM139, ZNF117, CDH19, COL12A1, PLCB1, SPATA46, NHSL1, CDC25C, DSCAM, BMAL2, MAD2L1, HTR3B, RASSF10, KCNN4, LEMD1, TCN1, ST8SIA3, TPX2, PAX7, EPHA10, CDO1, PANK1, MUC5B, GPR158, LCT, SACK1D, IQSEC3, CCDC3, KCNS3, E2F7, IFNL2, OR51B2, CLEC1A, FAM90A1, LYSMD1, SMCP, SUFU, OPRPN, KCNJ1, AK7, SGO1, DLGAP1, GPR19, G6PC1, PRSS33, TSPO2, ZNF507, ZNF280A, MORN1, MAT1A, GUCY1A1, MED13, TSGA13, SLC35B3, FGFR2, PLAAT2, ST6GALNAC2, GOLIM4, CDC45, CPEB3, CTCFL, ITIH2, RAD51, CABYR, SPDEF, ELAPOR1, CETP, KRT14, CLDN10, FZD10, KCNJ5, NDE1, GJC1, ADAM20, SP3, FBLN1, SLC35E3, NUTM1, SETD5, KLHDC7B, USF3, CETN1, KLHDC7A, ACRV1, NDC80, OR4D2, CFAP99, CHRM5, LOXL4, GLB1L3, COCH, IFNA17, TCF20, GRIN2A, GABRA1, KIF9, ALDH3B2, MAGIX, MNS1, WDR93, SRY, ATP11B, PSG7, SLC12A2, OTC, ABTB3, FANCI, MYL1, ADCK2, ASB12, PLEKHG2, HPX, HAL, MRO, ATMIN, IL4I1, KLHL14, ESPL1, NUP62, LUZP4, ELAVL4, DAPL1, CIB4, UGT2B28, S1PR3, IGSF1, TRAF4, DLGAP5, MYH14, ZNF557, GRHL1, CYP27B1, KRT38, SAMD4A, CASR, TSPY1, WDHD1, CSPP1, ADCYAP1R1, MYBL2, SIRPG, IBSP, CENPO, ADGRG1, PLAGL2, IL17RB, CDYL2, NPTX2, JPH2, COL13A1, MC2R, RBM33, ABLIM2, DIPK2B, LDB2, ATP6V0E2, SIX3, CXCL13, ANO7, ITCH, USP2, RASGRP3, IL2RA, METTL6, ZC3H13, BRCA1, CRTAC1, ASH1L, LEPR, GTSF1, TSPAN10, FARP1, DGKK, CDCA8, OR5L2, ZNF787, LGALS14, GAPVD1, SV2A, GPR52, RSAD2, UHMK1, PLG, C19orf84, NF2, NLRP1, CC2D1A, OR2H1, GJD3, IRF2BP1, SLC25A35, GPT2, FEV, UNC5A, CENPF, KRTAP4-12, H3C6, EPOP, EDN1, XCR1, WFDC2, MEX3A, RASAL1, BCAT1, STKLD1, MMP7, CXCL8, CRB1, HJURP, ALPP, HASPIN, CER1, BAK1, GINS2, RNF144B, FLVCR2, CXCL5, MB, SEC16B, WDR27, CACNG6, TGS1, ZNF492, BHMT, CHODL, ETFBKMT, SPAG5, AIM2, KIR2DS3, CHD7, PARPBP, HAPLN3, SELENOI, DEPDC1, MIS18A, SNED1, SFTPB, OR10A3, CD82, DGCR2, SLC4A11, KRTAP11-1, LRRTM1, NPR3, NEK2, SLC39A4, VWA5B1, SIX1, LAMC2, LMNTD1, C1orf210, CCNE1, TCF19, TMEM125, CSRNP3, CGA, PLEKHF2, GNAS, BUB1B, SFN, CCNB2, SETMAR, CCDC117, ASL, CEP97, UGT2B15, GMNC, VGLL1, OR7A5, PLIN5, BACE2, CACUL1, ARAP3, COPS7B, HOMER2, CDK15, CDSN, PATL1, PTPN2, APOBEC4, UBE2H, TMPRSS4, CDKL2, PGGHG, BMP7, TRIM25, TMEM80, PKNOX2, CCDC150, SOX13, TOP2A, PIPOX, GAS7, WNT7A, KRT78, BARD1, RNF126, ADCY1, CALCOCO2, H2BC9, SH2D2A, FUT8, IFT140, BDH1, SOCS7, IDO1, TNFSF11, WNT11, FAM81A, CCDC30, ZNF548, TROAP, MTHFD2, E2F1, RABL6, GRIN2D, HRH3, PRMT2IP, CCDC57, PPFIBP1, PRPF18, CSNK1A1, FAM181A, KIF5A, PRR36, ZIC3, CYP4A11, APOLD1, GDF15, STIL, MTSS1, TAPT1, CDKL3, SPMIP9, CENPK, RTP3, CA14, LIX1, CHST1, SERPINB8, RAPGEF3, SCAMP5, OR7C2, COL23A1, RNF157, XKR4, TMOD3, LMO3, MYLK, ST6GALNAC1, WDR77, CDYL, E2F8, CDCA3, PRC1, IVL, EPB41L2, OR51B5, PER3, ARMCX4, NOS1, C20orf203, GINS4, SOWAHA, NTS, CEP70, PPP1R14C, KIF11, BPIFA3, ATP6V1B1, SMIM22, AKR1E2, S100A14, EPCAM, KRTAP4-8, APLNR, ELF3, GPR4, PCM1, SLCO2B1, DNAJB13, FAM178B, CCDC146, PRAME, NIPAL2, SLC26A7, RACGAP1, PRAMEF11, MATR3, TKT, PECR, PPP1R9A, TK1, KIF4A, HIBADH, BUD23, CALN1, ACTRT2, LCN2, TTC39A, STK35, KCTD1, SNX19, PGLYRP4, CADM3, EDDM3A, FMO2, LLGL1, GDF5, TRPM3, ODAPH, PTGES, KIAA1755, SPATA17, PRP4K, WIPI2, FSD2, SLC5A6, KLF15, NKX1-1, IL1RAPL2, PTH2R, ZDHHC20, AP4E1, TCF25, KIF18B, ITSN2, GSX1, ABAT, GRHL2, TACSTD2, TTLL10, NR6A1, ZBED5, PEAK1, EPOR, LZTS3, PKHD1, CDC20, FOXN3, CNR2, STK17B, ANGPT2, HMMR, C12orf56, GLDC, ATP10B, SOX9, SYNE4, PRIMA1, FCRLA, NCKIPSD, OPRM1, RPS6KA2, ASIP, PDE5A, ZYG11A, C21orf91, MAN1A2, MAS1, KIF2C, PSG9, PLA2G3, TRIM62, KLK6, ENAM, FUT6, CCDC178, CD3E, SPATA12, OR1J2, TM4SF18, PTAFR, RHEBL1, PIMREG, IL16, NADSYN1, PPP1R1C, CP, RNASEH2A, CHEK1, KLHL34, ASRGL1, TONSL, MYB, LYPD3, KIR2DL5A, SLC1A2, SLC6A13, CTXND1, NRP2, SLC34A2, CDC7, ESPN, UBE2C, PNO1, CCN4, ERICH1, SAP30L, BCL2L15, LTBP1, ADTRP, BCL11A, CTNNA3, CCL16, IQGAP3, FAM124B, ST3GAL6, ATP2B3, SOX5, CENPE, SLC17A3, TANK, USP42, KRT2, FGD2, UCMA, SLC12A3, GPR15LG, ASB14, APOA1, MOBP, ZNF527, FRMPD3, NUF2, CCKBR, SLC17A7, KIF23, SORD, M1AP, CHRNA2, DYNLT2, OXR1, CACNA1F, HLA-DOB, KNCN, BMERB1, NCALD, RBM24, WFDC12, KIF20B, OR5P2, DCST1, EPHX4, RMND5B, MANEAL, CXXC5, MYORG, UVSSA, FAM171A1, KIR2DS2, RMI2, GINS1, HK2, SIRT6, KRTAP17-1, GPR160, FSD1, SLC6A19, PFKP, PPP4R3B, KCNN3, METTL15, DNAAF6, FAM107A, MALL, INAVA, AOC1, RRM2, COL9A1, SYCE2, TSEN15, PAK6, KCNMB3, SLC22A11, GALNT5, PWWP2B, FAM135B, SEMA6C, DSCC1, VAX2, FEN1, BCL6B, FAM174B, JPT1, KLF14, FAM124A, KIAA1217, ZNF836, NCAPD3, OLFML2A, SPRING1, COL22A1, KCNH2, RAD54B, HIF3A, SFMBT1, TPPP2, SLC24A2, AIF1L, SERPINA1, TTC23L, AUNIP, MRPL47, RAD51AP1, BRIP1, MYOZ3, IPO4, GDF11, GNAQ, PIGO, TMEM45B, FOXF2, PSORS1C2, OR4D1, TLL2, EPB41L5, FGF22, SULT1C2, VSTM4, CNDP2, KLK13, ZNF367, INO80D, KNSTRN, CSMD2, NLRP2B, STK16, CKB, NETO2, KLK8, APMAP, IDH2, MMP12, MACF1, DPF3, ODAD2, GABRB2, AURKA, NUSAP1, MAP9, SCGB2B2, CCDC60, HSPB6, CHI3L1, RAB4B, MTCL2, PRB3, ADAM21, FAM186B, TENT5A, CPB2, DEPDC1B, CCDC124, HMGA1, CFAP69, STC2, KIF18A, MED23, IL27, MTNAP1, GML, SPATA2, SVOPL, CHAC2, SST, RIDA, XDH, PHYHIPL, SPC24, PPARD, FOXRED2, LYNX1, PGLYRP3, DLGAP4, OASL, HAPLN1, CNDP1, MAJIN, TEK, SUSD4, FOLR1, CCL20, POMK, RAB2A, SLC6A8, LIPE, CHRNA5, KHDRBS2, REXO2, MAL, ATP2C2, GJD2, TBX18, CIMIP2A, GPRC5D, PSAT1, ARID4B, CD207, CATSPERT, BUB1, SORBS1, SLC5A3, GDF9, ASXL3, CCDC7, L3MBTL2, KCNMA1, TCIM, S100A13, CACNB4, EPHA8, DENND1C, INHBC, H1-2, RRAD, PLEKHG4B, IFT122, GHSR, H2BC5, APOBEC3F, NIPAL4, TNNT1, SLC1A3, HRK, DNMT3B, H2BC21, WWOX, CKAP2L, ENO1, TMEM169, FBXW10B, TAS2R38, FAM120A, PAQR4, IGSF3, SDC1, CD80, ZNF442, BCL10, ZBTB37, SPX, H4C8, KDM4C, GJB4, HS6ST1, RENBP, MIER1, NKX3-1, POLE2, KCNS1, KIR2DL1, DARS2, RCAN1, TP63, MXD3, SUSD2, CDT1, PDE3B, SPINT3, KCNJ3, WFDC10B, SPATA32, DOCK5, WDR72, PPIG, ELMO1, TGFA, H2AC17, C11orf42, BTNL8, ELK1, NCAPG, CD6, E2F4, PCDHB2, LONRF3, SLC44A4, MAGI3, MYCL, TRIP13, SAPCD2, OR51B6, RTBDN, C5orf34, TRPS1, CFAP276, SRGAP2, INA, PROM1, CLDN3, ZNF789, PIK3C3, TRIQK, CDCA5, MKI67, SLC8A2, CAMK1G, KIR3DL3, TTBK1, FMN1, ULK4, PIRT, FANCA, TIRAP, SFTPC, MESP1, BCL2L14, OR10A5, RMND5A, BIK, TSACC, C9orf85, ILDR1, LTB, DNA2, CLDN16, PSG6, CASP10, PROM2, MEX3C, PRKD2, PRSS21, TLX3, SCN10A, CDCA7, CSF1, ACAN, WNT6, USP28, DEFB1, CDKN3, THBS1, ART1, ZFP69B, PRB1, NME9, ODF4, ECT2, RFC3, FHAD1, NOCT, P2RY4, FJX1, OXTR, SPATA24, PSEN1, TMEM185B, CEP41, POU2F3, ACKR2, MYOC, PKP1, COL9A2, SCUBE3, APBA1, LHX3, SLC2A1, POLQ, SLC12A5, DDX3Y, DAPP1, MAPK4, ALYREF, RNF183, CABP5, EHF, NES, GTPBP1, CLDN7
Column: 41598_2026_53479_MOESM1_ESM.xlsx-GSE40595_upregulation-GSE40595

Paper: PMC13454582 (part 1 of 2)
